Source: Rummagene, which extracts columns of genes from supplementary tables. Genes are given as human symbols even where the study used another organism, and not in the table's order.

Genes (5): ACTB GAPDH TUBA1A TUBB1 VIM
Column: 1471-2199-12-8.nxml--Gene_symbol; 1471-2199-12-8.nxml--Unnamed_0
Caption: five candidate genes in normal and matched irradiated fibroblast pairs are presented in Table **3**  The intragroup variation as determined by the Norm Finder software for each geneGene nameGAPDHACTBTUBA1ATUBB1VIM

Genes (6): ACTB GAPDH KRT10 TUBA1A TUBB1 VIM
Column: 1471-2199-12-8.nxml--Gene

Paper: PMC3050716
